Paper: PMC3938596
Gene lists read by software from the paper's tables and supplementary files (Rummagene). Names were converted to human gene symbols, whatever the organism studied; row order is not kept.

Column: pone.0090134.s013.xlsx-Table_S4-Table_S4_TaqMan_probe_and_primer_sequences
Caption: S2. Other expression analyses were also performed by TaqMan RT-PCR using primers listed in **Table S4**  TaqMan probe and primer sequences.(XLSX)  Click here for additional data file
Genes (6): DRD1, GPR52, GAPDH, GPR6, DRD2, GPR88
